Paper: PMC6463213
Gene lists read by software from the paper's tables and supplementary files (Rummagene). Names were converted to human gene symbols, whatever the organism studied; row order is not kept.

Column: EMBJ-38-e100041-s005.xlsx-proteinGroups_txt-Gene_names
Caption: based on the number of peptides specifically associated with ROCKI (Figs 4B and EV4A, **Table EV3**)  Table EV3  Click here for additional data file
Genes (1640): AAR2, AATF, ABCD1, ABCD3, ABCF1, ABCF2, ABHD12, ABI1, ABT1, ACAD9, ACADM, ACAT1, ACIN1, ACLY, ACO2, ACSL3, ACSL5, ACTB, ACTBL2, ACTG1, ACTL6A, ACTR2, ACTR3, ADAP1, ADAR, ADARB1, ADNP, AFAP1, AFF1, AFF4, AFG3L2, AGAP3, AGPAT5, AHCTF1, AHDC1, AHNAK, AIFM1, AIMP1, AIMP2, AKAP17A, AKAP8, AKAP8L, AKAP9, ALAS1, ALB, ALDOA, ALKBH5, ALYREF, ANAPC7, ANKRD11, ANKRD12, AP1M1, AP2A1, AP2A2, AP2M1, AP3B1, AP3D1, AP3S1, APEX1, API5, APOBEC3C, APOOL, AQR, ARGLU1, ARHGAP15, ARHGAP4, ARHGAP45, ARHGEF1, ARHGEF10L, ARHGEF2, ARID1A, ARID2, ARID4B, ARL6IP4, ARMCX3, ARPC1B, ARRB1, ARRB2, ASH1L, ASPH, ATAD1, ATAD3A, ATAD3B, ATG9A, ATM, ATP13A1, ATP2A2, ATP5F1A, ATP5F1B, ATP5F1C, ATP5MF, ATP5MG, ATP5MK, ATP5PB, ATP5PO, ATP6V1D, ATRX, ATXN2L, B3GALT6, B3GAT3, BACC1, BAG1, BAG2, BANF1, BAZ1A, BCAP29, BCAS2, BCKDK, BCL6, BCL7A, BCL7B, BCLAF1, BHLHE22, BICRAL, BLM, BMS1, BOD1L1, BOP1, BPTF, BRD2, BRD3, BRD7, BRD8, BRD9, BRI3BP, BRIX1, BRPF1, BTK, BUB3, BUD13, BUD31, BYSL, C12orf43, C18orf21, C19orf47, C1orf35, C6orf120, CAAP1, CACTIN, CALM1, CALML5, CAMK2D, CANX, CAP1, CAPRIN1, CAPZA1, CARD19, CARD6, CBLL1, CBX3, CBX4, CBX5, CBX8, CCAR1, CCAR2, CCDC12, CCDC137, CCDC47, CCDC59, CCDC61, CCDC86, CCDC9, CCL20, CCNH, CCNK, CCNL1, CCNL2, CCNT1, CCNT2, CCPG1, CCT3, CD2BP2, CDC27, CDC40, CDC42, CDC5L, CDC73, CDK1, CDK11A, CDK11B, CDK12, CDK13, CDK5RAP2, CDK9, CDKN2AIP, CEBPB, CEBPZ, CELF2, CENPC, CENPV, CEP131, CEP170, CEP290, CEP350, CEPT1, CETN2, CFAP20, CFL1, CHAF1A, CHAF1B, CHAMP1, CHCHD3, CHD1, CHD1L, CHD2, CHD3, CHD4, CHD7, CHD8, CHD9, CHERP, CHI3L1, CHMP4B, CHPF2, CHSY1, CHTOP, CIRBP, CIRSR, CIZ1, CKAP4, CKAP5, CLASP1, CLASP2, CLASRP, CLCN7, CLIC1, CLIP2, CLK1, CLK2, CLK3, CLK4, CLPTM1L, CLTC, CMAS, CMSS1, CNOT6L, COIL, COLGALT1, COMT, COPA, COPB1, COPE, COPG1, CORO1A, COX20, COX6C, COX7A2, COXFA4, CPSF1, CPSF2, CPSF3, CPSF4, CPSF6, CPSF7, CPT1A, CRNKL1, CSNK1A1, CSNK1D, CSNK1G3, CSNK2A2, CSNK2B, CSTF1, CSTF3, CTCF, CTDSPL2, CTR9, CWC15, CWC22, CWC25, CWC27, CWF19L2, CXCL8, CXXC1, CYC1, CYFIP1, CYFIP2, DARS1, DAXX, DAZAP1, DBT, DDB1, DDOST, DDX1, DDX10, DDX17, DDX18, DDX20, DDX21, DDX23, DDX24, DDX27, DDX31, DDX3X, DDX3Y, DDX41, DDX42, DDX46, DDX47, DDX49, DDX5, DDX50, DDX52, DDX55, DDX56, DDX6, DDX60L, DECR1, DEK, DENND3, DERL1, DGAT1, DGCR8, DGKE, DGKZ, DHCR7, DHRS7B, DHX15, DHX16, DHX29, DHX30, DHX35, DHX37, DHX38, DHX8, DHX9, DIDO1, DIMT1, DIP2B, DKC1, DLGAP5, DMAC2, DMAP1, DMD, DNAJA1, DNAJA2, DNAJA3, DNAJB11, DNAJB12, DNAJB6, DNAJC10, DNAJC11, DNAJC13, DNAJC2, DNAJC9, DNM1L, DNM2, DNMT1, DNTTIP1, DNTTIP2, DOCK10, DOCK11, DOCK2, DOCK8, DOT1L, DPF2, DPY19L1, DPY30, DRG1, DSG1, DSP, DST, DTD1, DUSP11, DYNC1H1, DYNLL1, DYNLL2, EBI3, EBNA1BP2, EDC3, EEF1B2, EEF1D, EEF1G, EEF2, EEFSEC, EFTUD2, EGFLAM, EHD1, EHD4, EHHADH, EI24, EIF2A, EIF2AK2, EIF2B4, EIF2S1, EIF2S2, EIF3A, EIF3B, EIF3D, EIF3I, EIF3L, EIF4A3, EIF4G1, EIF5B, EIF6, ELAVL1, ELL, ELL2, ELOA, ELOB, ELOC, ELOVL1, ELOVL5, EMC3, ENO1, ENY2, EP400, EPB41L2, EPB41L3, EPC1, EPC2, EPRS1, ERCC2, ERCC3, ERCC5, ERCC6, ERH, ERLIN1, ERLIN2, ESF1, ESYT2, ETV3, EWSR1, EXOC1, EXOC2, EXOC3, EXOC4, EXOC6, EXOSC10, FABP5, FAF2, FAM111A, FAM120A, FAM133B, FAM161B, FAM32A, FAM76A, FAM76B, FAR1, FAR2, FARSA, FBL, FBXL19, FBXO28, FCF1, FEN1, FERMT3, FGF2, FILIP1, FIP1L1, FLG2, FLII, FMNL1, FMNL2, FMNL3, FMR1, FNBP4, FTSJ3, FUBP1, FUBP3, FUS, FXR1, FXR2, FYTTD1, G3BP1, G3BP2, GAPDH, GAR1, GAS2L3, GATAD2A, GATAD2B, GBP1, GCDH, GCN1, GEMIN5, GEMIN6, GEMIN7, GIMAP1, GIMAP8, GLG1, GLYR1, GNAI2, GNB1, GNL2, GNL3, GNL3L, GOLGA2, GOLIM4, GPANK1, GPATCH1, GPATCH4, GPATCH8, GPX1, GRK2, GRN, GSN, GSTK1, GTF2E2, GTF2F1, GTF2F2, GTF2H1, GTF2H2, GTF2H3, GTF2H4, GTF2H5, GTF2I, GTF3C1, GTF3C2, GTF3C3, GTF3C4, GTF3C5, GTPBP1, GTPBP4, GUF1, GZF1, H1-0, H1-10, H1-3, H1-5, H2AC21, H4C1, HACD3, HADHA, HADHB, HBS1L, HCFC1, HDAC1, HDAC2, HDGFL2, HDLBP, HIGD1A, HIRA, HK2, HMGA1, HMGA2, HMGB1, HMGB2, HMGB3, HMGN1, HMGN4, HMGXB4, HNRNPA0, HNRNPA2B1, HNRNPA3, HNRNPAB, HNRNPD, HNRNPDL, HNRNPF, HNRNPH1, HNRNPH2, HNRNPH3, HNRNPK, HNRNPL, HNRNPLL, HNRNPM, HNRNPR, HNRNPU, HNRNPUL1, HNRNPUL2, HP1BP3, HRNR, HS2ST1, HSD17B11, HSD17B12, HSD17B4, HSP90AA1, HSP90AB1, HSPA5, HSPA6, HSPA8, HSPA9, HSPB1, HSPD1, HTATSF1, IARS1, IBSP, IDH2, IFI16, IGF2BP2, IK, IL1B, ILF2, ILF3, IMMT, IMP3, IMP4, INA, INF2, ING1, INIP, INO80B, INO80E, INTS1, INTS11, INTS12, INTS3, INTS4, INTS6, INTS7, INTS8, INTS9, IQGAP1, IQGAP2, IQGAP3, IRS2, ISG20L2, ISY1, ITCH, ITPR1, JAK1, JAKMIP2, JARID2, JUNB, JUP, KARS1, KAT2A, KAT5, KCNAB2, KCNN2, KCTD18, KDM2B, KDM5A, KDM6B, KHDRBS1, KHSRP, KIDINS220, KIF14, KIF23, KIF2A, KIF2C, KIFC1, KLHL7, KMT2A, KMT2E, KNOP1, KPNB1, KRI1, KRR1, KRT1, KRT10, KRT13, KRT14, KRT16, KRT17, KRT2, KRT3, KRT5, KRT6A, KRT6C, KRT72, KRT9, KTN1, LACTB, LARP7, LAS1L, LAT2, LBR, LCP2, LDHA, LDHB, LEMD2, LEMD3, LENG8, LEO1, LETMD1, LGALS1, LGALS7, LGALS9, LIG3, LMF2, LMNA, LMNB1, LMNB2, LPL, LRPPRC, LRRC41, LRRC47, LRRC59, LSG1, LSM2, LSM3, LSM4, LSM5, LSM6, LSM8, LUC7L, LUC7L2, LUC7L3, LUZP1, LYAR, MACF1, MACO1, MACROH2A1, MAFF, MAGT1, MAP1S, MAP2K3, MAP4, MAP4K4, MAP7D1, MAPKAP1, MARK2, MATK, MATR3, MBD1, MBD2, MBD3, MBNL1, MBOAT7, MCCC1, MCM3AP, MCM7, MCRS1, MCU, MDH2, MDN1, MEAF6, MECP2, MED1, MED10, MED11, MED12, MED14, MED17, MED18, MED19, MED20, MED21, MED22, MED23, MED26, MED27, MED28, MED30, MED31, MED4, MED6, MED7, MED8, MED9, MFAP1, MGAT2, MGST1, MGST3, MICU1, MICU2, MIDEAS, MINK1, MKI67, MLLT1, MLLT10, MLLT6, MMGT1, MMP1, MMP14, MNAT1, MNDA, MOGS, MORC2, MORF4L1, MORF4L2, MOV10, MPHOSPH10, MPHOSPH8, MPRIP, MRE11, MRGBP, MRPL40, MRPL46, MRPS12, MRPS7, MSH2, MSH3, MSH6, MSN, MT-CO2, MTA1, MTA2, MTCH1, MTCH2, MTDH, MTMR1, MTREX, MTSS1, MTX2, MYBBP1A, MYCBP2, MYEF2, MYH11, MYH9, MYL6, MYO10, MYO1C, MYO1E, MYO1F, MYO1G, MYO5A, MYO6, NAA15, NAA16, NACA, NAP1L1, NAT10, NAT14, NBN, NCAPD3, NCBP1, NCBP2, NCBP3, NCKAP1L, NCLN, NCOA5, NCOR1, NDUFA10, NDUFA12, NDUFA13, NDUFA2, NDUFA5, NDUFA6, NDUFA7, NDUFA8, NDUFA9, NDUFB10, NDUFB4, NDUFS1, NDUFS2, NDUFS3, NDUFS4, NDUFS5, NDUFS6, NDUFS7, NDUFS8, NDUFV1, NDUFV2, NES, NF2, NFKBIL1, NFX1, NFXL1, NGDN, NHP2, NIFK, NIPBL, NIPSNAP2, NKAPD1, NKRF, NKTR, NLRX1, NMT1, NNT, NOC2L, NOC3L, NOL10, NOL12, NOL6, NOL9, NOLC1, NOM1, NONO, NOP10, NOP14, NOP16, NOP2, NOP53, NOP56, NOP58, NOP9, NOS1AP, NPM1, NR3C1, NRDE2, NRG1, NSA2, NSD3, NSMCE2, NSRP1, NSUN2, NTPCR, NUCLEOLIN, NUDT21, NUFIP2, NUMA1, NUMB, NUMBL, NUP133, NUP153, NUP205, NUP214, NUP93, NUSAP1, NVL, NXF1, OAS2, OAS3, OGT, OPA1, OSBPL8, OSTC, OTUD4, OTULINL, P4HA1, P4HB, PA2G4, PABPC1, PABPC4, PABPN1, PAF1, PAK1IP1, PAM16, PARL, PARP1, PAXBP1, PBRM1, PCBP1, PCCA, PCCB, PCF11, PCID2, PCM1, PCNT, PDCD11, PDCD6, PDCD7, PDE4DIP, PDHB, PDIA5, PDS5A, PDS5B, PELO, PES1, PEX11B, PFKL, PFKP, PFN1, PGAM5, PGK1, PHB1, PHB2, PHC2, PHF10, PHF11, PHF2, PHF3, PHF5A, PHF6, PHF8, PHGDH, PHIP, PHRF1, PIGB, PIGT, PIGU, PIK3CD, PIK3R4, PINX1, PIP4K2A, PIP4K2B, PIP4K2C, PKM, PLEC, PLEK, PLGRKT, PLOD1, PLRG1, PNISR, PNN, PNO1, PNPLA6, POGZ, POLD3, POLDIP3, POLR1A, POLR1B, POLR1C, POLR1D, POLR1E, POLR1F, POLR1G, POLR1H, POLR2A, POLR2B, POLR2C, POLR2E, POLR2G, POLR2H, POLR2I, POLR2J, POLR2K, POLR2L, POLRMT, POM121, POM121C, POP1, POP4, PPAN, PPARD, PPFIA1, PPHLN1, PPIA, PPIB, PPIE, PPIG, PPIH, PPIL1, PPIL3, PPIL4, PPIP5K2, PPP1CA, PPP1CB, PPP1CC, PPP1R10, PPP1R12A, PQBP1, PRDM10, PRDX1, PREB, PRKACA, PRKAR2A, PRKCD, PRKDC, PRKRA, PRP4K, PRPF19, PRPF3, PRPF31, PRPF38A, PRPF38B, PRPF4, PRPF40A, PRPF40B, PRPF6, PRPF8, PRR11, PRRC2A, PRRC2C, PSIP1, PSMC1, PSMC2, PSMC3, PSMC4, PSMC5, PSMC6, PSMD1, PSMD2, PSMD3, PSPC1, PTBP1, PTBP3, PTDSS1, PTPMT1, PTPN13, PUF60, PUM3, PWP1, PXK, PYCR1, PYCR2, PYM1, QKI, QPCTL, QSER1, RAB10, RAB11FIP1, RAB11FIP5, RABL6, RACGAP1, RAD21, RAD23B, RAD50, RADX, RAE1, RAI14, RALY, RAN, RANBP2, RANGAP1, RARS1, RASA2, RASA3, RASSF5, RAVER1, RB1, RBBP4, RBBP5, RBBP6, RBBP7, RBIS, RBM10, RBM14, RBM15, RBM15B, RBM17, RBM22, RBM25, RBM26, RBM27, RBM28, RBM3, RBM33, RBM34, RBM39, RBM4, RBM42, RBM47, RBM5, RBM6, RBM7, RBM8A, RBMX, RBMX2, RBMXL1, RCC2, RCL1, RECQL, RER1, RESF1, REST, REXO4, RFC1, RFC2, RFC3, RFC4, RFC5, RIF1, RING1, RIOX1, RLF, RMDN3, RMP64, RNH1, RNPC3, RNPS1, RO60, ROMO1, RP9, RPA1, RPA2, RPA3, RPF2, RPL10, RPL10A, RPL11, RPL12, RPL13, RPL13A, RPL14, RPL15, RPL17, RPL18, RPL18A, RPL19, RPL21, RPL22, RPL22L1, RPL23, RPL23A, RPL24, RPL26, RPL26L1, RPL27, RPL27A, RPL28, RPL29, RPL3, RPL30, RPL31, RPL32, RPL35, RPL35A, RPL37A, RPL38, RPL4, RPL5, RPL6, RPL7, RPL7A, RPL7L1, RPL8, RPL9, RPLP1, RPLP2, RPN1, RPN2, RPS10, RPS11, RPS12, RPS13, RPS14, RPS15, RPS15A, RPS16, RPS17, RPS18, RPS19, RPS19BP1, RPS2, RPS20, RPS23, RPS24, RPS25, RPS27, RPS27L, RPS29, RPS3, RPS3A, RPS4X, RPS4Y1, RPS5, RPS6, RPS7, RPS8, RPS9, RPUSD4, RRBP1, RRP1, RRP12, RRP15, RRP1B, RRP36, RRP7A, RRP8, RRS1, RSBN1, RSBN1L, RSL1D1, RSRC1, RSRC2, RSRP1, RTCB, RTRAF, RUNX1, S100A8, S100A9, SAFB, SAFB2, SAMD9, SAMD9L, SAMHD1, SAMM50, SAP130, SAP18, SAP30, SAP30BP, SARNP, SART1, SART3, SBF1, SCAF1, SCAF11, SCAF4, SCAF8, SDAD1, SDCBP, SDHA, SEC13, SEC22B, SEC61B, SEC62, SELENOH, SENP3, SERBP1, SERPINE2, SETD2, SETX, SF1, SF3A1, SF3A2, SF3A3, SF3B1, SF3B2, SF3B3, SF3B4, SF3B5, SF3B6, SFN, SFPQ, SFSWAP, SFXN1, SFXN3, SFXN4, SGF29, SGPL1, SHMT2, SIN3A, SINHCAF, SKAP1, SKIC8, SKP1, SLAIN2, SLC25A1, SLC25A10, SLC25A11, SLC25A12, SLC25A13, SLC25A19, SLC25A24, SLC25A3, SLC25A4, SLC25A5, SLC25A6, SLC27A4, SLC2A1, SLC30A6, SLC35B2, SLC35E1, SLC75A1, SLTM, SLU7, SLX4, SLX9, SMAP2, SMARCA2, SMARCA4, SMARCA5, SMARCB1, SMARCC1, SMARCC2, SMARCD1, SMARCD2, SMARCE1, SMC1A, SMC2, SMC3, SMC4, SMC5, SMC6, SMCHD1, SMN1, SMNDC1, SMPD4, SMU1, SND1, SNIP1, SNRNP200, SNRNP27, SNRNP35, SNRNP40, SNRNP48, SNRNP70, SNRPA, SNRPA1, SNRPB2, SNRPC, SNRPD1, SNRPD2, SNRPD3, SNRPE, SNRPF, SNU13, SNW1, SNX18, SNX33, SNX9, SON, SP110, SPATS2L, SPCS2, SPECC1, SPEN, SPI1, SPOUT1, SPTY2D1, SQOR, SQSTM1, SRBD1, SREK1, SREK1IP1, SRFBP1, SRP14, SRP19, SRP68, SRP72, SRP9, SRPK1, SRPRA, SRPRB, SRRM1, SRRM2, SRRT, SRSF1, SRSF10, SRSF11, SRSF2, SRSF3, SRSF4, SRSF5, SRSF6, SRSF7, SRSF8, SRSF9, SS18, SS18L1, SSBP1, SSR3, SSR4, SSRP1, STAU1, STAU2, STEEP1, STK10, STOM, STRBP, STT3A, STT3B, SUB1, SUCLG1, SUGP1, SUGP2, SUN1, SUN2, SUPT16H, SUPT20H, SUPT3H, SUPT7L, SURF6, SYF2, SYK, SYMPK, SYNCRIP, SYNE3, SYNJ2, SYNPO2, TADA1, TADA2B, TADA3, TAF1, TAF10, TAF12, TAF15, TAF2, TAF3, TAF4, TAF5, TAF5L, TAF6, TAF6L, TAF8, TAF9, TAGLN2, TAOK1, TAOK2, TAOK3, TAP1, TAP2, TARDBP, TASOR, TBC1D10A, TBC1D10B, TBC1D28, TBL1XR1, TBL2, TCERG1, TCOF1, TCP1, TECR, TEFM, TENT4B, TERF2, TERF2IP, TEX10, TFAM, TFB2M, TFCP2, TFDP2, TFIP11, THOC2, THRAP3, TIMM21, TIMM50, TIMP3, TJP2, TM9SF3, TMA16, TMCC1, TMCO1, TMED10, TMEM120A, TMEM33, TMEM43, TMPO, TNFAIP2, TOE1, TOMM20, TOMM22, TOP1, TOP2A, TOP2B, TOPORS, TOR1AIP1, TOX4, TP53RK, TPST2, TRA2A, TRA2B, TRAM1, TRIM25, TRIM27, TRIM28, TRIP12, TRIP13, TRMT10C, TRMT1L, TRPM7, TRPS1, TRRAP, TSLIG3A, TSLIG3B, TSPO, TSR1, TSSC4, TTC14, TUBA1B, TUBA4A, TUBB, TUBB4A, TUBB4B, TUBB6, TUBB8, TUBGCP2, TUBGCP3, TUFM, TUT7, U2AF1, U2AF2, U2SURP, UACA, UBAC2, UBAP2L, UBL5, UBN2, UBTF, UFL1, UNC5C, UPF1, UPF2, UPF3A, UPF3B, UQCR10, UQCRC1, UQCRC2, UQCRH, UQCRQ, USP30, USP36, USP39, USP42, UTP14A, UTP15, UTP20, UTP23, UTP3, UTP4, UXS1, VANGL1, VARS1, VASH1, VAV1, VDAC1, VDAC2, VDAC3, VIM, VIRMA, VKORC1, VPS13C, VPS33B, VRK1, VTI1B, WAPL, WASF2, WASHC4, WBP11, WDFY4, WDR1, WDR12, WDR33, WDR37, WDR46, WDR5, WDR82, WDR83, WRAP53, WTAP, XAB2, XPO1, XRCC1, XRCC5, XRCC6, XRN2, YBX1, YIPF5, YLPM1, YME1L1, YTHDC1, YTHDF2, YWHAE, YWHAG, YWHAQ, YWHAZ, ZBTB7A, ZC3H11A, ZC3H13, ZC3H14, ZC3H15, ZC3H18, ZC3H4, ZC3H6, ZC3H7B, ZC3HAV1, ZCCHC10, ZCCHC17, ZCCHC8, ZEB2, ZFC3H1, ZFP91, ZFR, ZGPAT, ZMAT2, ZMAT5, ZMPSTE24, ZMYND8, ZNF106, ZNF207, ZNF24, ZNF281, ZNF316, ZNF318, ZNF326, ZNF346, ZNF451, ZNF593, ZNF609, ZNF622, ZNF638, ZNF644, ZNF687, ZNF691, ZNF697, ZNF800, ZNHIT3, ZRANB2, ZZZ3

Column: EMBJ-38-e100041-s003.xlsx-all_gene_pairs-lnc_Name
Caption: we selected all gene pairs located within 5 kb of each other (Fig 1C, **Table EV1**)  Table EV1  Click here for additional data file
Genes (251): AAK1, ACER2, ADAM28, ADAMDEC1, ADAMTS17, ADAR, ADGRL1, ADM, ADORA2A, ADPGK, AGO2, AMPD3, ANKRD33B, ANXA2R, ARHGEF39, ATP2B1, ATXN7, B4GALT1, BAIAP2, BAZ1A, BAZ2B, BCAT1, BCL7A, BHLHE22, BLNK, BMP8B, BRD3, BRD3OS, BST2, BTG1, C21orf91, C3orf80, CARD8, CBLL1, CCDC107, CCDC18, CCDC9B, CCL18, CCL3, CD109, CD164, CHRAC1, CHST2, CKB, CLEC2D, CMPK2, CNPY3, COX10, CPM, CREB1, CTBP1, CTSB, CYB5R3, CYLD, CYREN, DENND4C, DHRS3, DIPK1B, DOP1B, DYNLL1, EBF1, EFR3B, EHD4, ETV7, EXOC3, FAM111A, FAM13A, FAR2, FCAR, FGL1, FIG4, FKBP2, FMNL1, FOSL2, FOXD4, FUT7, GDNF, GIMAP8, GK5, GNB4, GRIP2, GTPBP1, GTPBP8, HERC3, HES4, HIF1A, HIVEP2, HK2, HNRNPC, HOMER3, HOXA10, HOXA11, HOXA13, HOXA9, HS3ST3B1, ID2, IDH2, IER5, IKZF3, IL32, IL6R, INAFM2, IRF2, JMJD1C, KCNJ2, KDM7A, KMT2E, LAIR1, LPP, LRP8, LRRC8C, LRRK1, LTBP2, LY6E, LYN, MACC1, MAGOH, MAP3K4, MARCKS, MDM2, MEF2C, MFN1, MKLN1, MLLT6, MMRN2, MPND, MRPS7, MSRA, MTUS1, MUC20, MVP, MYG1, MYO1G, NCAM1, NCR3LG1, NECAP2, NFATC3, NNT, NOD1, NOD2, NPDC1, NR2F1, NREP, NRG1, NUMB, NUP153, OSMR, P2RX7, PAICS, PATL1, PIAS2, PIK3R5, PINK1, PLCB3, POLR2D, PRKAB2, PRSS12, PRXL2A, PSMB8, PSMB9, PTGS1, PUS7L, PXDC1, RAB3A, RASSF8, REV3L, RHOBTB3, RIMS2, RIPK2, RMP64, RNF139, RNF14, RNF213, RNF217, RPS6, RUMY1, RUNX1, S1PR2, SAMD11, SATB1, SCAMP1, SCCPDH, SCIN, SCPEP1, SEC13, SETD5, SH3GL1, SHMT1, SLC12A2, SLC20A1, SLC35G2, SLC3A2, SLC68A1, SLC6A6, SLFN5, SLITRK5, SMC2, SMCR8, SNAI3, SNX2, SNX20, SNX27, SPATA9, SPIN4, SPTBN5, SQLE, SRD5A1, SRGAP3, SRP72, SSTR2, ST6GALNAC2, STARD4, STRBP, STXBP4, SUSD1, SVIL, TAP1, TAPT1, TATDN2, TBC1D5, TGFBR2, THUMPD3, TMC6, TMCC1, TMEM140, TMEM150B, TMEM167B, TNFAIP3, TNFRSF14, TNRC6C, TRAM2, TRIM56, TSPOAP1, UBE3A, UPB1, VASH1, VAV3, WT1, ZBTB37, ZC3H12A, ZFP69B, ZMIZ1, ZNF254, ZNF366, ZNF518A, ZNF664, ZNF710, ZNFX1, ZSCAN30, ZSWIM4, ZYX

Column: EMBJ-38-e100041-s003.xlsx-common_gene_pairs-Coding_Gene
Caption: we selected all gene pairs located within 5 kb of each other (Fig 1C, **Table EV1**)  Table EV1  Click here for additional data file
Genes (40): ACER2, ADAMDEC1, AGO2, ANKRD33B, BAIAP2, BCAT1, CCDC9B, CCL3, CLEC2D, CNPY3, EFR3B, GIMAP8, GK5, HIVEP2, HS3ST3B1, KDM7A, LRP8, LYN, MAGOH, MARCKS, MLLT6, MMRN2, NNT, NRG1, NUP153, P2RX7, RIPK2, RUNX1, SLITRK5, SNAI3, STRBP, SVIL, TMC6, TMEM167B, TNFAIP3, TRAM2, TRIM56, WT1, ZNF254, ZNFX1

Column: EMBJ-38-e100041-s004.xlsx-primers_and_shRNA_vector_oligos-Unnamed_3
Caption: ROCKI probes (left), and enrichment at the MARCKS promoter (right). Probes are listed in **Table EV2**  Table EV2  Click here for additional data file
Genes (24): ADAMDEC1, APEX1, BAIAP2, BCAT1, CIRBP, EFR3B, ELAVL1, GBP2, GIMAP8, HMGB2, HMGB3, HS3ST3B1, HSD17B4, KHSRP, LYN, MARCKS, MLLT6, NRG1, NUCLEOLIN, NUDT21, RCC2, TMC6, TNFAIP3, WT1

Column: EMBJ-38-e100041-s006.xlsx-up_common-Unnamed_0
Caption: and MARCKS, while 154 genes were identified to be commonly downregulated (Fig 6A and **Table EV4**)  Table EV4  Click here for additional data file
Genes (127): ACOD1, ADAMTS8, ADGRG1, APOC1, APOE, AREG, ARID2, BIRC3, BMI1, BMP6, CADPS2, CCL20, CCL3, CCL3L3, CD226, CD274, CD59, CDCP1, CEMIP2, CHODL, CLEC5A, CLMP, COL22A1, CORO2B, CRADD, CRISPLD2, CSF2, CSF3, CTTN, CXCL1, CXCL2, CXCL3, CXCL5, CXCL6, CXCL8, CYP1B1, DCBLD2, DCSTAMP, DUSP5, E2F7, EBF1, EFNB2, ENC1, F3, FABP4, FAP, FBXO32, FCAR, FCRLA, FFAR2, FN1, FOSB, GNG11, GPAT3, GPC4, H2AC6, H2BC21, H2BC5, ID1, IDO1, IGFN1, IL24, IL36RN, IL6, INHBA, ITGA2, ITGB3, KCNN3, KDM7A, LGI2, MAST4, MMP1, MMP10, MMP19, MMP3, MMP7, MMP9, MPZL1, MTHFD2L, NAMPT, NEDD4L, NR2F1, NRCAM, NRG1, NRIP3, NT5E, OSMR, PAM, PINLYP, PLK2, PPBP, PRSS22, PTGER3, RCSD1, RET, RGMA, RRAD, SCG5, SEMA4C, SEMA6B, SERPINB2, SERPINB4, SERPINE1, SESTD1, SIGLEC15, SLC22A4, SLC4A8, ST3GAL1, STC1, SUCNR1, TBX21, TFPI, TFPI2, TGM3, THBD, TM4SF1, TMCC3, TMEM200A, TNFRSF12A, TNFSF14, TNIK, TNIP3, TPST1, TUBA4A, WNT7B, ZFYVE28, ZNF395

Column: EMBJ-38-e100041-s006.xlsx-down_common-Unnamed_0
Caption: and MARCKS, while 154 genes were identified to be commonly downregulated (Fig 6A and **Table EV4**)  Table EV4  Click here for additional data file
Genes (148): ADORA2B, ALDH1B1, ANP32A, AQP1, ARHGAP4, ARHGDIB, ARID3A, ARMH1, ASF1B, ASPNAT, ASS1, BIN1, BIRC5, BMP8B, C3orf80, CAMK2A, CD209, CD244, CD37, CDC25A, CDCA7, CEBPA, CHAF1B, CLUH, CNN2, COL9A2, COQ8A, COTL1, CSPG4, CUX2, CYRIA, DNM1, DTL, E2F1, EHD2, EPB41L1, ERP27, FEZ1, FKBP5, FOXK1, FOXP4, FXYD6, GAS7, GEN1, GPR160, GPR84, HELLS, HEYL, HS6ST2, HVCN1, ICOSLG, IL18, IL21R, IMPDH1, INPP4B, IRAG2, IRF8, ITGA6, KCNMB1, KDM2B, KIF20A, KIF2C, KLF4, KNTC1, LEF1, LIMD1, LITAF, LMNB1, LPCAT2, LRP3, LRRC25, LRRC4B, LY75, MAPK12, MARCKS, MARCO, MCM2, MCM3, MCM5, MMP17, MPEG1, MTURN, MYB, MYBL2, MYL9, NCOA2, NCR3, NES, NFAM1, NHERF2, NID1, NRROS, NSMF, PALD1, PDSS1, PIK3CD, PKMYT1, PLAC8, PM20D2, POLD1, POLE, PPARG, PTAFR, PXDC1, PYCR1, RAD51, RAD54L, RASGRP2, RASSF4, RECQL4, RFX5, RPS6KL1, RTN1, S100A3, S100A6, SCIN, SCMH1, SKA3, SMAD3, SMC6, SNX20, SPECC1, TACC3, TFEB, TGFBR3, TIFAB, TK1, TMEM121B, TMEM131L, TMEM175, TMEM86A, TNFSF15, TNS1, TPCN1, TPM2, TRAF3IP3, TRIM65, UCP2, UHRF1, VASH1, VAV2, VCAM1, VSNL1, ZC3H12D, ZFP36L2, ZMIZ2, ZNF589, ZWINT
